Paper: PMC12230509
Gene lists read by software from the paper's tables and supplementary files (Rummagene). Names were converted to human gene symbols, whatever the organism studied; row order is not kept.

Column: CAM4-14-e71034-s002.docx-0-Antibody
Genes (7): ASCL1, MDK, NEUROD1, POU2F3, REST, SYP, YAP1
